Paper: PMC11126580 (part 3 of 4)
Source: Rummagene, which extracts columns of genes from supplementary tables. Genes are given as human symbols even where the study used another organism, and not in the table's order.

Column: 41467_2024_48724_MOESM7_ESM.xlsx-SIN3A_p_0_05-symbol
Genes (1324): AADAT, AAGAB, AAMP, ABCA12, ABCA7, ABCB8, ABCC2, ABCF3, ABCG4, ABHD14B, ABHD17A, ABHD2, ABTB1, ABTB3, ACADSB, ACAP3, ACAT2, ACBD4, ACD, ACOT11, ACOT7, ACP7, ACRBP, ACSL5, ACTA2, ACTG1, ADAM12, ADAM19, ADAMTS2, ADAT2, ADCY1, ADCY9, ADGRE5, ADGRF1, ADISSP, ADM, AFMID, AGPAT5, AHCYL2, AHNAK2, AK8, AK9, AKAP19, AKR1A1, AKTIP, ALCAM, ALDH16A1, ALDH2, ALDH5A1, ALDH6A1, ALKBH7, ALMS1, ALOX12B, ALOX5, ALOXE3, ANAPC15, ANAPC16, ANK1, ANK3, ANKLE1, ANKRA2, ANKRD10, ANKRD29, ANKRD42, ANKRD54, ANO1, ANO10, ANO9, ANXA3, ANXA4, AP2A1, AP5Z1, APOBEC3F, AQP3, ARAP1, ARF5, ARFRP1, ARHGAP19, ARHGAP39, ARHGEF40, ARID3A, ARL6IP1, ARMC9, ARRDC3, ARSD, ASB8, ASIC1, ATF7IP, ATG16L2, ATG2A, ATG3, ATOSB, ATP13A2, ATP1B1, ATP6V0D1, ATP6V1A, ATP6V1D, ATP7B, ATXN1L, ATXN3, B3GNT3, B3GNT5, BACH1, BBOF1, BBS12, BCAT2, BCL9, BCOR, BFSP1, BICDL1, BICRA, BIN1, BIN3, BIRC3, BLID, BLNK, BLTP3B, BLVRB, BMF, BMP1, BMP7, BNIP3L, BOLA2B, BRMS1, BRSK1, BTBD19, BTNL9, BTRC, C11orf24, C11orf68, C1QTNF6, C1RL, C1orf116, C22orf23, C2CD3, C5AR1, C5orf24, CA12, CACNA1A, CAD, CADPS2, CALCOCO2, CALHM2, CAPN5, CARD19, CASP4, CASP9, CASTOR2, CASZ1, CATSPERQ, CAV1, CBLB, CBS, CBX2, CBX4, CBX5, CC2D1B, CCAR1, CCDC112, CCDC120, CCDC126, CCDC157, CCDC191, CCDC40, CCDC9B, CCND3, CCNJ, CCNJL, CCNT1, CCSER1, CD109, CD164L2, CD24, CD58, CDC14A, CDC34, CDC42, CDH22, CDK5, CDKL5, CDKN3, CDS2, CEACAM1, CEACAM19, CELSR1, CEMIP, CENPX, CEP104, CEP112, CEP126, CEP131, CEP152, CEP19, CEP250, CEP76, CERCAM, CES2, CETN2, CFAP157, CFAP263, CFAP36, CFAP69, CFAP74, CFAP77, CFLAR, CGREF1, CHDH, CHML, CHMP4B, CHPF, CHRM4, CHST6, CIB1, CKMT1B, CLCA2, CLEC16A, CLGN, CLIC1, CLPTM1, CLTB, CMBL, CMC2, CMTM3, CNFN, CNIH3, CNKSR3, CNN2, CNNM4, CNOT12, CNP, CNTNAP3, CNTNAP3B, COG1, COL17A1, COL1A1, COL4A3, COL5A1, COL9A3, COMMD9, COPRS, COPS4, COTL1, CPE, CPEB2, CPEB3, CPEB4, CPM, CPNE7, CRABP2, CRAT, CREB3, CRISPLD2, CS, CSF1, CSPG4, CSRNP1, CTHRC1, CTNNBIP1, CTSA, CTSH, CTXN1, CUL5, CXCL8, CXXC1, CYBA, CYGB, CYLD, CYP24A1, CYP46A1, CYP4F11, CYP4F2, CYP4F3, CYRIA, CYS1, CZIB, D2HGDH, DAAM1, DACT3, DAPK3, DCAF5, DCBLD2, DCDC1, DCDC2B, DCLK1, DCTN3, DCTN4, DCXR, DDB2, DDX49, DDX59, DDX60L, DECR1, DENND2B, DENND3, DEPDC1, DEPP1, DEPTOR, DGCR2, DGKE, DHRSX, DHTKD1, DHX34, DHX57, DLG4, DMKN, DMTN, DMWD, DNAH1, DNAH3, DNAL1, DNPEP, DOCK3, DOT1L, DPCD, DPF1, DPF3, DPH3, DPYSL2, DQX1, DRAP1, DRAXIN, DRC10, DRC8, DRC9, DSC2, DSC3, DST, DTD2, DTX3L, DTX4, DUSP18, DUSP23, DUSP6, DUSP8, DZANK1, DZIP3, EBI3, ECHDC2, ECI2, EDA, EDEM3, EDNRA, EFHD2, EFNA3, EFNB2, EGR2, EGR3, EHD1, EHF, EID3, EIF1B, EIF3C, EIF3CL, EIF3D, EIF4A2, EIF4E3, ELAPOR1, ELF2, ELF3, ELK1, ELL, ELMO2, ELOVL1, ELP1, EMB, EMILIN3, EMP1, EMSY, EMX1, ENO2, EPB41L2, EPHX2, EPN1, EPN2, EPN3, ERFE, ERO1A, ERV3-1, ESRP2, ESYT1, ETFDH, ETNK2, EVI5L, EXOSC6, F2R, F2RL1, F5, F8, FA2H, FAAP100, FABP6, FADS2, FAF2, FAM117A, FAM13C, FAM149A, FAM169A, FAM174A, FAM219A, FAM227A, FAM228B, FAM3A, FAM86B1, FAM89B, FANK1, FARP2, FAT2, FAT4, FBLIM1, FBXO3, FBXO30, FBXO33, FCGBP, FCHO1, FCSK, FERMT1, FGF19, FGF2, FGFRL1, FH, FHIP1B, FHL1, FHOD1, FIBCD1, FKBP10, FLII, FN3KRP, FNIP2, FNTB, FOSB, FOXJ2, FPGT, FRK, FRMPD2, FSCN1, FTL, FXYD3, FZD6, G6PD, GAA, GABRD, GADD45A, GALNT5, GALNT9, GASK1B, GBA1, GCAT, GCDH, GCLM, GDAP1, GEM, GEN1, GET1, GFOD1, GFOD2, GGT5, GGT6, GIT2, GJB2, GLB1L2, GLCCI1, GLDN, GLI1, GLIS3, GNA11, GNG4, GOLGA7, GOLGA8A, GOLM2, GPC1, GPR137, GPR155, GPR173, GPR63, GPRIN1, GPS1, GPT, GPT2, GREB1, GRHL3, GRIN2B, GRIN2D, GRIP2, GRK4, GRK6, GSDME, GSE1, GSKIP, GSTO2, GTF2IRD2, GTF2IRD2B, GTF3C3, GTF3C6, GTPBP2, GUCD1, GUK1, GYS1, H1-0, H2AJ, H2AX, H2BC11, H2BC15, H3C6, HADHB, HAPSTR1, HAT1, HCFC2, HECA, HECTD3, HERC1, HES4, HES6, HEXD, HHAT, HHEX, HK2, HLA-DMA, HMG20B, HMGB1, HMGB3, HMOX2, HOMER2, HOXB3, HOXB4, HOXB8, HOXC13, HOXC4, HPCAL4, HR, HSD11B1L, HSDL1, HSP90AA1, HSPA5, HTRA2, HYAL1, HYCC2, HYOU1, IDH1, IFNGR2, IFT122, IFT22, IFT27, IFT43, IFT52, IFT57, IFT70A, IFT88, IGDCC4, IGFBP3, IGSF8, IKBKB, IL12A, IL17RB, IL17RE, IL27RA, ILDR2, IMPA2, IMPDH1, INAVA, INCENP, INPP5D, INPP5K, INTS13, INTS6, IPMK, IPO13, IQCE, IQUB, IRF5, ISCA2, ISOC2, ITPKA, ITPR2, ITPRIPL2, ITSN1, JAZF1, JMJD6, JPH1, JPT1, KATNB1, KAZN, KBTBD8, KCNB1, KCNC4, KCNH2, KCNIP3, KCNJ12, KCNJ9, KCNK5, KCTD10, KDELR3, KDM1B, KDM3A, KIAA0586, KIF1C, KIF3B, KIF5A, KIFC2, KIFC3, KLF11, KLF13, KLF15, KLF16, KLF7, KLHDC10, KLHL15, KLHL30, KLHL35, KLRC2, KLRC4, KNTC1, KREMEN1, KREMEN2, KRT15, L3MBTL1, L3MBTL2, LACTB, LAMA3, LAMB1, LAMC2, LAMC3, LAMP3, LASP1NB, LBR, LCE1B, LCE1C, LCE1F, LCLAT1, LCN15, LCN2, LDLRAD1, LEMD1, LENG8, LGALS1, LGALS7, LGALS7B, LGALS9, LIAT1, LIF, LIMK1, LIMK2, LIN52, LINGO1, LIPG, LITAF, LMBRD2, LMF2, LMLN, LMNB1, LONRF1, LONRF2, LPAR1, LPAR3, LPCAT3, LRAT, LRATD2, LRP1B, LRP3, LRRC3, LRRC37A3, LRRN2, LSM14A, LSM14B, LSS, LUC7L3, LYNX1, LYST, MACROH2A2, MAFK, MAGEE1, MAGI3, MAML1, MAML2, MAMLD1, MANF, MAP1LC3B, MAP1LC3B2, MAP2K3, MAP3K1, MAP3K12, MAP3K3, MAPK13, MAPK7, MAPK8IP1, MAPKAPK2, MAPT, MAST1, MAST3, MAST4, MAX, MB21D2, MBD1, MBNL3, MCAM, MCOLN3, MCRIP1, MDFI, MDM2, MED20, MELTF, MEST, METTL9, MEX3A, MFGE8, MGAT4A, MGAT5B, MGST2, MIA3, MICALL1, MICU1, MID1IP1, MIDN, MIEF2, MIPOL1, MLYCD, MMP15, MNT, MOCS2, MOK, MON1B, MORN2, MOSMO, MOSPD2, MPC1, MPC2, MPP7, MPST, MRC2, MRPL18, MS4A15, MSH4, MSRB1, MT-ATP8, MT1E, MT1X, MTNAP1, MTRFR, MUC2, MYADM, MYCBP, MYEOV, MYH15, MYL9, MYO15B, MYOF, MYRF, N4BP2, NAAA, NACC2, NAGK, NAGPA, NBEA, NBN, NCEH1, NCKAP5L, NECAP1, NECTIN4, NEK3, NEK7, NEO1, NET1, NETO2, NEXN, NFIB, NFKB1, NFKBIA, NGFR, NIBAN2, NKAIN1, NKX1-2, NLRP1, NLRX1, NME5, NME7, NOL3, NOP9, NOTUM, NPHP1, NPHP4, NPIPB12, NPNT, NPR2, NPTXR, NR2C2AP, NRP2, NSMAF, NSMF, NT5M, NUAK1, NUCKS1, NUDT15, NUDT16, NUDT8, NUP210, NUPR1, NYAP1, OBSCN, ODF2, OGDHL, OGG1, OGT, OLFM2, OR51B4, ORAI1, ORMDL3, OS9, OSBPL6, OSCP1, OSGIN1, OTX1, OXSR1, P2RX4, P2RY2, P3H1, P3H2, PACSIN3, PADI3, PAN2, PANK1, PAPSS2, PAQR6, PAQR7, PARP16, PARP3, PARP9, PARS2, PARVA, PATZ1, PAX8, PBXIP1, PCDH7, PCED1A, PCSK4, PCSK9, PCTP, PCYT2, PDE9A, PDK1, PDPK1, PDPR, PELI1, PEPD, PGAP2, PGAP4, PGAP6, PGBD2, PGF, PGM2L1, PGPEP1, PHC1, PHETA1, PHF1, PHF11, PHLDB2, PHLPP2, PHYKPL, PI4KA, PIERCE1, PIGA, PIGN, PIGS, PIK3CD, PIN1, PINK1, PIP4K2A, PIP4K2C, PITHD1, PKD1, PKP2, PLA2G4D, PLAT, PLAU, PLAUR, PLB1, PLCB1, PLCH1, PLCL2, PLEC, PLEKHA3, PLEKHA4, PLEKHG6, PLEKHH3, PLK2, PLLP, PLPPR2, PMEPA1, PMM1, PNISR, PNKD, PNPLA2, PNPLA8, POC1B, POC5, POLE3, POLR1E, POLR3F, POMT2, POPDC1, PORCN, PPFIA3, PPM1B, PPM1G, PPM1K, PPP1CB, PPP1R12B, PPP1R16A, PPP1R7, PPP2R5B, PPP2R5C, PRADC1, PRDM1, PRELID1, PRF1, PRKACB, PRKAG3, PRKCQ, PRODH, PROM1, PROM2, PROSER3, PRR5, PRR7, PRRG4, PRSS22, PRSS8, PRX, PSD4, PSENEN, PSKH1, PSMG3, PTAFR, PTCH1, PTCHD4, PTGS2, PTK7, PTPRE, PTPRG, PTTG1IP, PWWP3B, PXK, PYCR3, QSOX1, QTGAL, R3HDM1, R3HDM2, R3HDM4, RAB11FIP4, RAB11FIP5, RAB27B, RAB36, RAB3A, RAB5B, RAB8B, RABAC1, RABEPK, RABGGTB, RACGAP1, RALGAPA2, RALGPS2, RALY, RARG, RASGEF1A, RASGRF1, RASSF7, RBM19, RBM42, RCAN1, RCN1, RDH11, REEP2, REEP6, RELL1, RETREG2, RFLNB, RHOF, RHOU, RIMKLA, RIMOC1, RIN3, RINL, RMDN3, RNASE1, RNF130, RNF25, RNF26, RNF38, ROGDI, RPE65, RPGRIP1L, RPS6KA2, RPS9, RPUSD1, RRAGC, RRAS, RSPRY1, RTL9, RTN4RL2, RUNDC1, RUSC1, RWDD1, S100A13, S100A2, S100A4, S100A5, S1PR2, SACK1B, SAMD4A, SAP130, SAP30, SAT1, SATB1, SAXO4, SAXO6, SCAMP5, SCARB2, SCD5, SCML1, SCNN1A, SCNN1D, SCYL1, SDHAF4, SEC14L1, SEC31B, SEC61A2, SEMA3A, SEMA3B, SEMA3C, SEMA4G, SEMA6A, SENP2, SERPINA1, SERPINB5, SERPINB8, SERPINH1, SERTAD3, SEZ6L2, SF3B5, SFXN3, SGCB, SGPL1, SGSM1, SH2B2, SH2D2A, SH3BGRL2, SH3PXD2A, SH3PXD2B, SH3RF1, SH3TC1, SHC3, SHLD1, SHOX2, SIKE1, SIN3A, SIPA1, SIRPA, SIRT7, SKA2, SLAMF7, SLC10A3, SLC12A9, SLC16A6, SLC16A7, SLC20A1, SLC22A5, SLC25A22, SLC25A23, SLC25A28, SLC26A6, SLC29A4, SLC2A3, SLC2A4, SLC2A4RG, SLC2A9, SLC30A7, SLC36A1, SLC36A4, SLC38A12, SLC38A5, SLC44A2, SLC4A7, SLC5A1, SLC5A3, SLC66A1, SLC6A9, SLC7A11, SLC9A2, SLC9A5, SLC9A6, SMAGP, SMAP2, SMARCA2, SMIM10L2B, SMIM13, SMOX, SMPD1, SMTN, SMTNL2, SNAPC2, SNCA, SNCG, SNPH, SNTA1, SNTB1, SNX10, SNX12, SNX30, SORCS2, SORL1, SOX12, SPA17, SPAST, SPATA2, SPATA2L, SPCS3, SPEF2, SPICE1, SPIRE1, SPTAN1, SPTSSB, SREK1, SRF, SRGAP2, SRGAP3, SRPK3, SRRM2, SRSF5, SSH2, ST3GAL1, ST3GAL5, ST6GAL1, ST6GALNAC2, STC2, STEAP2, STING1, STK33, STK38L, STK40, STMN1, STON2, STX4, SULF2, SVIP, SYK, SYNJ1, SYNPO, SYT7, SYT8, SYTL1, SYTL2, SYVN1, TAB3, TAF13, TAOK3, TARBP1, TAX1BP1, TBC1D10A, TBC1D2, TBC1D24, TBC1D2B, TBC1D32, TBCCD1, TBCD, TCTN1, TCTN2, TERF1, TESK1, TFEB, TGFB1, TGM2, THAP4, THSD4, TIAM1, TINCR, TIPARP, TK2, TKT, TLNRD1, TLR3, TMA16, TMCC3, TMEM117, TMEM120A, TMEM126A, TMEM129, TMEM132B, TMEM144, TMEM185B, TMEM198, TMEM59L, TMEM68, TMEM98, TMPRSS4, TMSB4X, TMUB1, TNFAIP2, TNFAIP3, TNFRSF18, TNFSF4, TNPO2, TNRC6B, TNS3, TOM1, TOR1A, TOR3A, TOX4, TP53, TP53I3, TP53INP2, TPGS2, TPI1, TPMT, TPP1, TPPP, TPRG1L, TPRN, TRADD, TRAF5, TRAPPC1, TRAPPC2L, TRAPPC4, TRERF1, TRIAP1, TRIM22, TRIM24, TRIM29, TRIM36, TRIM37, TRIM4, TRIM56, TRIM62, TRIM65, TRIM66, TRIM73, TRIML2, TRIO, TSEN54, TSPAN1, TSPAN17, TSPYL4, TTC27, TTC39B, TTF2, TTLL3, TTLL5, TUBB2A, TUBB4B, TUBG1, TXNDC15, TXNL4B, TXNRD1, TYMS, TYW1, UBE2A, UBE2C, UBE2T, UBN2, UBXN11, UBXN8, ULK4, UNC119, UQCC1, UROD, USP20, USP37, USP38, USP54, UTP14A, UVRAG, VAC14, VANGL2, VAT1, VDR, VIPAS39, VPS29, WARS1, WASHC2A, WASHC2C, WASHC3, WDR19, WDR25, WDR91, WFS1, WNT8B, WTIP, WWC1, XK, XKR8, YWHAB, YWHAG, ZBED2, ZC2HC1A, ZCCHC2, ZCCHC24, ZDHHC12, ZDHHC14, ZER1, ZFC3H1, ZFP36L1, ZFYVE26, ZHX1, ZHX3, ZMAT1, ZMAT3, ZMIZ2, ZMYND11, ZNF117, ZNF280D, ZNF304, ZNF33A, ZNF33B, ZNF362, ZNF423, ZNF443, ZNF469, ZNF480, ZNF512B, ZNF532, ZNF618, ZNF620, ZNF703, ZNF814, ZNRD2, ZSWIM8, ZZEF1

Column: 41467_2024_48724_MOESM7_ESM.xlsx-SIN3AB_p_0_05-ensembl_no_ver
Genes (2164): AADAT, AAMP, ABCA1, ABCA2, ABCA3, ABCA7, ABCB6, ABCB9, ABCF3, ABHD11, ABHD14B, ABHD17A, ABHD2, ABHD3, ABI1, ABLIM1, ABT1, ABTB1, ABTB3, ACADSB, ACAT1, ACAT2, ACBD4, ACBD5, ACCS, ACD, ACO1, ACOT11, ACOT7, ACR, ACSF2, ACSF3, ACSL5, ACSS2, ADAM11, ADAM12, ADAM15, ADAM19, ADAT2, ADCY7, ADCY9, ADD1, ADGRA3, ADGRE2, ADGRG6, ADIPOR1, ADM, AFMID, AGRN, AHCYL2, AHNAK, AHRR, AJUBA, AK2, AK8, AKAP12, AKAP19, AKR1A1, AKT1, AKTIP, ALCAM, ALDH16A1, ALDH18A1, ALDH1A3, ALDH1L1, ALDH3A2, ALDH5A1, ALDH6A1, ALDH7A1, ALDOC, ALKBH3, ALMS1, ALOX12B, ALOX5, ALOXE3, AMH, AMOTL2, ANAPC15, ANAPC2, ANK1, ANK3, ANKDD1A, ANKRD13A, ANKRD42, ANKS1A, ANO1, ANXA10, ANXA11, ANXA3, AP1B1, AP1G2, AP1S1, AP2A1, AP2A2, AP2M1, AP5Z1, APEX1, APEX2, APH1A, APLP1, ARAP1, ARAP3, ARC, AREG, AREL1, ARFGAP1, ARFGEF3, ARFRP1, ARG1, ARHGAP19, ARHGAP33, ARHGAP39, ARHGAP42, ARHGEF35, ARHGEF4, ARHGEF40, ARHGEF6, ARID3A, ARID3B, ARID4A, ARK2C, ARL14EPL, ARL4A, ARL6IP1, ARL6IP5, ARL8B, ARMC1, ARNT2, ARPC5L, ARR3, ARRDC1, ARRDC4, ARSB, ARSD, ARSG, ASB13, ASB6, ASB7, ASB8, ASCC2, ASIC1, ASPNAT, ATAD2, ATAD5, ATF7IP, ATG14, ATG2A, ATG3, ATG7, ATM, ATOSA, ATOSB, ATP11A, ATP11B, ATP1A3, ATP1B1, ATP2B4, ATP6V0D1, ATP6V1A, ATP6V1C2, ATP6V1D, ATP6V1E1, ATP8B3, ATP9A, ATP9B, ATRN, ATXN1, ATXN10, ATXN1L, ATXN3, ATXN7L2, AURKA, AVPI1, B3GALNT1, B3GALT5, B3GNT3, B3GNT5, B4GALT7, BABAM2, BACH1, BAG4, BAIAP2L1, BAK1, BAP1, BBOF1, BBS12, BCAR3, BCL11A, BCL7A, BCOR, BEX3, BFSP1, BHLHE40, BICD1, BICDL1, BICRA, BIK, BIN1, BIN3, BIRC3, BLCAP, BLNK, BLOC1S6, BLVRB, BMF, BMP7, BNIP3L, BOD1L1, BORCS8, BRD8, BRI3, BRMS1, BRPF1, BRSK1, BSDC1, BSN, BTG1, BTNL9, BTRC, BZW2, C11orf24, C12orf57, C17orf58, C18orf21, C19orf47, C19orf53, C1QBP, C1RL, C22orf23, C22orf39, C2CD2L, C2CD3, C5AR1, C5orf24, C6orf89, C8orf58, CA12, CACHD1, CACTIN, CAD, CALCOCO1, CALHM2, CALML6, CAMK4, CAMLG, CANX, CAPN1, CAPN10, CAPN5, CAPN6, CAPNS1, CARD19, CARMIL2, CARNS1, CASD1, CASKIN1, CASP9, CASTOR2, CASZ1, CAV2, CBLB, CBLC, CBX5, CC2D1B, CC2D2A, CCAR1, CCDC120, CCDC126, CCDC187, CCDC191, CCDC34, CCDC78, CCM2, CCN3, CCNB1, CCNB1IP1, CCND3, CCNE1, CCNF, CCNJL, CCSER1, CD164L2, CD24, CD276, CD320, CD58, CD82, CDC14A, CDC25B, CDC34, CDC42, CDCA5, CDCA7, CDCA8, CDH1, CDH22, CDK11B, CDK5R1, CDK5RAP2, CDKAL1, CDKL5, CDKN1B, CDS2, CEACAM1, CEACAM19, CEMIP, CEMIP2, CENPE, CENPF, CENPQ, CENPW, CEP104, CEP131, CEP152, CEP19, CEP250, CEP295, CEP55, CEP89, CERCAM, CERS5, CETN2, CFAP298, CFAP43, CFAP44, CFAP57, CFAP69, CFAP74, CFLAR, CGREF1, CHAF1A, CHD5, CHMP1B, CHMP4B, CHMP5, CHPF, CHRNB1, CHST2, CHST3, CIAO3, CIB1, CIC, CILP2, CIRBP, CISD2, CIT, CKMT1A, CKMT1B, CLCN7, CLDN12, CLDN7, CLDND1, CLEC16A, CLIC1, CLMP, CLTB, CLTCL1, CMC2, CMSS1, CMTM3, CNEP1R1, CNIH3, CNKSR1, CNN2, CNNM4, CNOT11, CNP, CNTN1, CNTNAP3, CNTNAP3B, CNTNAP3C, COG4, COL17A1, COL18A1, COL1A1, COL27A1, COL4A3, COL4A4, COL5A2, COL6A6, COL9A3, COMMD2, COMMD4, COMMD7, COMMD9, COMT, COPS4, CORO1B, CORO1C, CORO2B, CPA4, CPE, CPEB4, CPM, CPNE1, CPNE7, CPS1, CPSF1, CPT1A, CPTP, CPVL, CRABP2, CRACR2A, CRAMP1, CREB3, CRELD1, CRIM1, CRLF1, CRTC1, CRY2, CRYAB, CSE1L, CSF1, CSPG4, CSTF2, CTDSP2, CTHRC1, CTNNB1, CTNNBIP1, CTSA, CTSB, CTSC, CTSD, CTSH, CTXN1, CUL5, CUX1, CWF19L1, CXCL8, CXXC1, CYB5B, CYB5R1, CYB5R2, CYLD, CYP24A1, CYP27B1, CYP4F2, CYP4F22, CYP4V2, CYRIA, CYS1, CYTH1, CYTH4, CZIB, D2HGDH, DAAM1, DACT3, DAPK1, DAPK3, DBF4B, DBP, DCAF5, DCBLD2, DCDC1, DCTD, DCTN3, DCTN4, DCUN1D3, DCXR, DDB2, DDIT4L, DDN, DDX10, DDX23, DDX41, DDX49, DDX59, DEAF1, DEDD2, DEGS1, DENND3, DEPDC1, DEPP1, DGAT1, DGKE, DGKH, DHCR24, DHDDS, DHRSX, DHTKD1, DHX16, DHX29, DHX38, DIAPH3, DIPK1B, DKK1, DLG4, DMKN, DMWD, DNAAF11, DNAH6, DNAI4, DNAJB7, DNAJC22, DNAL1, DNAL4, DNER, DNPH1, DOC2A, DOCK6, DOK4, DOP1B, DPCD, DPF1, DPF3, DPH3, DPP7, DPP8, DPP9, DPYSL2, DPYSL3, DRAP1, DRAXIN, DRC10, DRC3, DRC4, DRC8, DRC9, DSC2, DSC3, DTD1, DTWD2, DTX2, DUSP10, DUSP18, DUSP23, DUSP4, DUSP5, DUSP6, DUSP7, DVL3, DYNC2LI1, DYNLL2, DZANK1, E2F2, E2F5, E2F8, EBI3, EBPL, ECH1, ECHDC2, ECI2, EDA, EDC4, EDEM3, EDNRA, EEA1, EEF2K, EEIG1, EFCAB14, EFCAB8, EFNA3, EFNB2, EFR3A, EGLN3, EGR1, EGR2, EGR3, EHBP1L1, EHD1, EID3, EIF1AD, EIF2B1, EIF2B2, EIF3C, EIF3CL, EIF3G, EIF4A2, ELF3, ELL, ELMO3, ELP2, EMB, EMC3, EMC4, EMC7, EMID1, EMP3, EMSY, EMX1, ENAH, ENO2, ENOSF1, ENPP1, ENPP2, ENTPD7, ENTREP1, ENTREP3, EPAS1, EPB41L2, EPC1, EPG5, EPHA1, EPHA4, EPN1, EPN3, EPS8, ERAL1, ERBIN, ERFE, ERG28, ERO1A, ERRFI1, ERV3-1, ERVMER34-1, ESPL1, ESRP2, ESS2, ESYT1, ETV1, EVI5L, EVPL, EXOSC6, EZH2, F12, F2R, F2RL1, F3, F8, FABP6, FAHD1, FAM110C, FAM111A, FAM117A, FAM13A, FAM13C, FAM162A, FAM169A, FAM174A, FAM20B, FAM216A, FAM219A, FAM227A, FAM227B, FAM228B, FAM32A, FAM89B, FANCG, FANK1, FBH1, FBLN5, FBRS, FBXL18, FBXL20, FBXO16, FBXO36, FBXO48, FBXO5, FBXW2, FCF1, FCGBP, FCSK, FDFT1, FER1L6, FERMT1, FERRY3, FGD3, FGD4, FGD6, FGF17, FGF18, FGF19, FGFR2, FHIP1B, FHL1, FHOD1, FHOD3, FIBCD1, FKBP10, FKBP5, FLII, FLNB, FLVCR1, FN1, FN3KRP, FNDC10, FNDC4, FOS, FOSB, FOXA3, FOXC1, FOXF1, FOXJ2, FOXP2, FOXP4, FOXRED1, FOXRED2, FRMPD2, FRRS1, FRYL, FSD1, FSTL3, FTH1, FTL, FUCA2, FURIN, FXR1, FZD3, FZR1, G6PC3, G6PD, GABARAPL1, GABBR2, GABPB2, GABRQ, GAD1, GADD45A, GADD45B, GAL, GALK2, GALNT13, GALNT14, GALNT9, GANC, GAREM1, GAREM2, GARIN5A, GAS7, GASK1B, GATB, GBA1, GCAT, GCC1, GCDH, GCFC2, GCLC, GCLM, GCNT7, GDF15, GEM, GET3, GFM2, GFPT2, GFY, GGA2, GGT5, GGT6, GGT7, GINS1, GIT2, GJA3, GJB2, GLB1L2, GLIS3, GLMP, GLRX, GLRX5, GLS, GLUL, GM2A, GNA11, GNAI2, GNAL, GNAQ, GNG4, GNG7, GNL3, GNPDA1, GNPTG, GNS, GOLGA3, GOLGA7, GOLGB1, GOLM1, GOLM2, GPATCH1, GPATCH3, GPC1, GPN3, GPR107, GPR137B, GPR155, GPR173, GPRASP2, GPRIN1, GPS1, GPSM1, GPT, GRAMD1B, GREB1, GRHL3, GRIN2B, GRIN2D, GRIP2, GRK6, GRN, GSDMB, GSDME, GSE1, GSK3A, GSKIP, GSTO1, GSTO2, GTF2F1, GTF3C5, GTF3C6, GTPBP1, GTPBP2, GUCD1, GUK1, GYS1, H1-0, H2AX, H2AZ1, H2BC11, H2BC15, H2BC17, H2BC18, HABP4, HACD1, HAGHL, HAS3, HASPIN, HAT1, HAUS2, HAUS5, HBP1, HCFC1R1, HCN2, HDGFL2, HDHD5, HECA, HECTD3, HEMK1, HERC3, HERPUD1, HES4, HINFP, HIVEP1, HIVEP2, HIVEP3, HJURP, HMG20A, HMG20B, HMGCS1, HNRNPDL, HOXA3, HOXB3, HOXC4, HPCAL4, HPS5, HR, HROB, HS3ST1, HS6ST2, HSD11B2, HSP90B1, HSPA13, HSPA5, HTRA2, HTT, HYCC2, IDH1, IDH3B, IDI1, IFFO2, IFIH1, IFNGR2, IFNLR1, IFT122, IFT22, IFT27, IFT43, IFT70A, IFT88, IGDCC4, IGF2BP3, IGF2R, IGFBP2, IGFBP3, IGFBP6, IGIP, IGSF1, IGSF8, IGSF9, IK, IKBKB, IKZF2, IL12A, IL1RAPL1, IL27RA, IL7, ILDR2, ILRUN, IMMT, IMPA1, IMPDH2, INCENP, ING1, ING2, ING3, INPP5D, INPP5K, INTS6, INTU, IP6K2, IPO11, IPO13, IPPK, IQUB, IRAK2, IRGQ, ISCA1, ISCA2, ISG20, ISYNA1, ITGA5, ITGB5, ITPR1, ITPR2, ITPRID2, ITPRIPL2, ITSN1, JADE2, JAZF1, KANK2, KANSL3, KAT14, KAT6B, KATNB1, KAZN, KBTBD8, KCNB1, KCNC4, KCNG3, KCNH3, KCNJ12, KCNK5, KCNN4, KCNQ2, KCNQ4, KCTD10, KCTD12, KCTD15, KCTD5, KDELR3, KDM3A, KDM5A, KIAA0586, KIAA2013, KIF18B, KIF1C, KIF20A, KIF3B, KIF3C, KIF5A, KIF5C, KIFC2, KIFC3, KIRREL3, KITLG, KLC2, KLF5, KLF6, KLF7, KLF9, KLHDC10, KLHDC2, KLHL13, KLHL15, KLHL20, KLHL21, KLHL30, KLHL35, KLHL42, KLK6, KLRC2, KLRC4, KMT5B, KMT5C, KNTC1, KPNA5, KRABD4, KREMEN1, KREMEN2, KRT15, KXD1, L1CAM, L3MBTL2, LAD1, LAMA4, LAMB1, LAMB3, LAMC3, LAMTOR3, LANCL3, LASP1, LASP1NB, LCE1B, LCE1C, LCE1F, LCLAT1, LDHB, LDLR, LDLRAD3, LEMD1, LEPROTL1, LFNG, LGALS1, LGALS3BP, LGALS7, LHFPL2, LHX6, LIAT1, LIF, LIMA1, LIMK1, LIN52, LIN54, LINGO1, LITAF, LIX1L, LMBRD2, LMF2, LMLN, LOC122455342, LOC122539214, LOC400499, LONP1, LONRF2, LOXL2, LPAR1, LPAR3, LPAR5, LPCAT3, LPIN1, LRAT, LRATD2, LRP1, LRP12, LRP1B, LRP4, LRPAP1, LRRC14, LRRC28, LRRC37A3, LRRC47, LRRC58, LRRC59, LRRC61, LRRFIP2, LRRN2, LRRN3, LSM3, LSR, LUC7L3, LYNX1, LYST, LZTFL1, LZTS1, MACF1, MACROD1, MACROH2A2, MADD, MAFA, MAGED1, MAGEE1, MAGI1, MAGI3, MAGOH, MAL2, MALL, MAML3, MANF, MAOB, MAP2K3, MAP3K1, MAP3K11, MAP3K14, MAP3K3, MAP3K5, MAP3K9, MAPK12, MAPKAP1, MAPKAPK2, MAPKAPK5, MARK4, MAST3, MAT2A, MATN2, MAX, MB21D2, MBD1, MBLAC2, MCC, MCF2L, MCFD2, MCIDAS, MCM5, MCOLN1, MCOLN2, MCOLN3, MCRIP1, MDM2, ME1, MED20, MED24, MED25, MED27, MED31, MED6, MED9, MEF2D, MEIS2, MELK, MEPCE, MEST, MEX3A, MEX3D, MFAP2, MFN2, MGA, MGAT4A, MGAT4B, MGAT5B, MGST2, MIA3, MICU1, MID1IP1, MIDN, MIEF2, MIGA2, MIPOL1, MKX, MLST8, MMP14, MMP15, MMS22L, MMUT, MOK, MON1B, MORN1, MORN2, MOSPD2, MPC1, MPC2, MPHOSPH9, MPV17L2, MRC2, MRFAP1L2, MROH1, MRPL18, MRPL51, MRPL55, MRPS6, MRRF, MS4A15, MSANTD4, MSH4, MSL2, MSLN, MSRB1, MSRB2, MSRB3, MT1E, MT1X, MTARC1, MTHFD2, MTMR14, MTMR7, MTRFR, MUC12, MUC19, MUC2, MVK, MVP, MXD1, MYC, MYCBP, MYCL, MYEOV, MYH15, MYLIP, MYOF, MYOM3, MYORG, N4BP2, NAA20, NACC2, NAGPA, NAPA, NATD1, NAV3, NBN, NBPF14, NBR1, NCAM1, NCAPH2, NCEH1, NCKAP5, NDOR1, NDRG1, NDUFB3, NDUFV1, NECAP1, NECTIN2, NECTIN3, NEDD4L, NEK3, NEK4, NEK6, NEK7, NELFE, NEMP1, NEO1, NES, NET1, NF2, NFKB1, NGDN, NGFR, NHERF1, NIBAN2, NID1, NIPAL1, NIPSNAP2, NIT2, NKAIN1, NKD2, NKX1-2, NLRP1, NMB, NMD3, NME4, NME5, NME7, NOC2L, NOC3L, NOL3, NOP58, NOP9, NOTUM, NOVA2, NPAS2, NPC1, NPDC1, NPM1, NPM2, NPR2, NPTN, NR1D1, NR1H2, NR5A2, NRARP, NRBP2, NRIP1, NRP2, NSDHL, NSFL1C, NSMAF, NSMCE2, NT5M, NTN1, NUCKS1, NUDT15, NUDT16, NUMB, NUP155, NUP210, NUP214, NUP35, NUPR1, NXT2, NYAP1, OBSCN, ODAD2, ODF2, OGDHL, OGT, OIP5, OLFM2, ONECUT2, OPTN, OR51B4, OR51B5, OR51B6, OR51M1, OR51Q1, OR52D1, ORAI1, ORMDL3, OSBPL1A, OSBPL5, OSCP1, OSER1, OSGIN1, OSR2, OTUD7B, OXSR1, P2RY2, PABPC4, PACSIN1, PALB2, PAN2, PAPSS2, PAQR4, PAQR6, PARM1, PARP16, PARP8, PARS2, PARVA, PARVB, PAX2, PAX8, PBK, PBX1, PBXIP1, PCCB, PCDH7, PCM1, PCNT, PCOLCE2, PCSK4, PCSK7, PCYOX1, PCYT2, PDE2A, PDE3A, PDE4B, PDE4DIP, PDE9A, PDGFC, PDHX, PDPK1, PDZD8, PELI1, PEPD, PER1, PEX11B, PEX13, PFAS, PFDN1, PFDN5, PGAP4, PGAP6, PGBD2, PGF, PGGHG, PGM2L1, PGP, PGPEP1, PHAF1, PHETA1, PHF1, PHF11, PHF20, PHF21A, PHKB, PHKG2, PHLDA1, PHLDB2, PHYHIP, PHYKPL, PI4K2A, PI4KB, PIERCE1, PIGA, PIGB, PIGG, PIGK, PIGN, PIGS, PIH1D2, PIK3CD, PIK3R4, PIKFYVE, PIM3, PIN1, PIP4K2A, PIP4K2C, PIP5K1C, PITHD1, PITPNB, PKD1, PKIB, PKP2, PLA2G4D, PLAAT3, PLAGL1, PLAT, PLAU, PLAUR, PLCB4, PLCL2, PLEC, PLEKHA4, PLEKHA5, PLEKHG1, PLEKHG2, PLEKHG6, PLEKHH2, PLEKHH3, PLEKHM3, PLEKHO2, PLIN1, PLIN4, PLK4, PLLP, PLXNA2, PM20D2, PMEPA1, PMM1, PMS1, PNISR, PNPLA2, POC1B, POC5, POGLUT3, POGZ, POLA2, POLD3, POLE, POLE3, POLQ, POLR1E, POLR2J, POLR2K, POLR3D, POLR3F, POLR3G, POMT2, PON2, POP4, PORCN, PPA1, PPA2, PPARG, PPFIA4, PPIF, PPM1G, PPM1K, PPP1R12B, PPP1R16A, PPP1R1C, PPP1R37, PPP1R7, PPP1R9B, PPP2R2D, PPP2R5C, PRADC1, PRAF2, PRAG1, PRDM1, PRDM5, PRDX3, PRDX4, PRF1, PRIM2, PRKAA2, PRKACB, PRKCG, PRKCZ, PRKD2, PROM1, PROM2, PRPF40B, PRPF6, PRR14, PRR15, PRR36, PRR7, PRRG2, PRRX2, PRSS3, PRSS8, PRX, PSD4, PSENEN, PSKH1, PSMB2, PSMB7, PSMC3, PSMD13, PSMD2, PSME2, PSME3, PSTK, PTCH1, PTCHD4, PTMA, PTP4A1, PTPN1, PTPN2, PTPN21, PTPRE, PTPRG, PTPRH, PTPRS, PTTG1, PTTG1IP, PURA, PUS7, PVR, PWWP3B, PXDN, PXN, PYCR1, PYGB, QTGAL, QTMAN, R3HDM4, RAB11FIP4, RAB22A, RAB23, RAB27B, RAB28, RAB36, RAB3D, RAB3IL1, RAB5B, RAB6B, RAB8B, RABGGTA, RABGGTB, RACGAP1, RAD54L, RAD54L2, RAD9A, RALGPS2, RAMP1, RAN, RANBP10, RANBP3, RAPGEF2, RAPGEF3, RASGRF1, RASSF2, RBM19, RBM22, RBM42, RBM48, RBMS2, RBP1, RBPMS2, RCAN1, RCC1, RCN1, RCOR2, RECQL5, REEP2, REEP6, RELL1, RERG, RESF1, RET, RETREG2, RETREG3, REXO1, RFC1, RFC2, RFX3, RGL3, RGS16, RGS2, RHBDF1, RHNO1, RHOBTB1, RHOBTB3, RHOG, RHOU, RHPN2, RIC8A, RICTOR, RIMKLA, RIMOC1, RIN3, RIOX1, RIOX2, RIPK1, RIPOR3, RMDN3, RND3, RNF125, RNF130, RNF152, RNF167, RNF207, RNF25, RNF26, RNF31, RNF43, ROBO3, ROR1, RPA3, RPE65, RPGR, RPIA, RPL12, RPL13A, RPL22L1, RPL26, RPL26L1, RPL36A, RPL7, RPRD1B, RPS29, RPS6KB2, RPS9, RPTOR, RRAGC, RRM1, RSAD1, RSPRY1, RTF1, RTL9, RTTN, RUBCN, RUSC1, RUVBL2, RWDD2B, S100A10, S100A13, S100A4, S1PR2, SACK1B, SACS, SAMD13, SAMD4A, SAMD4B, SAMD5, SAP130, SAP30, SAP30BP, SAP30L, SAT1, SAXO4, SAXO6, SBF1, SCAMP5, SCARA3, SCNN1D, SCRN1, SDC4, SDHAF4, SDR39U1, SEC14L1, SEC31B, SEC61A2, SELENOK, SEMA3A, SEMA4G, SENP2, SEPTIN3, SEPTIN5, SERINC2, SERINC3, SERPINA1, SERPINB8, SERTAD3, SETD7, SF3B2, SF3B5, SFXN4, SGCB, SGF29, SGO2, SGPL1, SGSM1, SH2B2, SH3BGRL2, SH3BP4, SH3BP5L, SH3TC1, SHB, SHBG, SHC2, SHLD1, SHMT2, SIK3, SIN3A, SIN3B, SIPA1L2, SIPA1L3, SIRT2, SIRT3, SIRT7, SIVA1, SKA2, SLC12A8, SLC16A1, SLC16A3, SLC16A6, SLC16A9, SLC17A9, SLC1A3, SLC22A17, SLC22A4, SLC25A12, SLC25A16, SLC25A23, SLC25A28, SLC26A2, SLC26A6, SLC29A3, SLC2A12, SLC30A7, SLC30A9, SLC31A1, SLC33A2, SLC35B1, SLC36A1, SLC36A4, SLC37A2, SLC38A12, SLC38A3, SLC38A5, SLC38A6, SLC38A7, SLC39A14, SLC43A3, SLC48A1, SLC4A11, SLC4A1AP, SLC4A3, SLC52A2, SLC5A1, SLC5A3, SLC66A1, SLC6A17, SLC6A9, SLC7A1, SLC7A2, SLC9A2, SLC9A6, SLC9B2, SLCO3A1, SMAD6, SMAD9, SMAP2, SMARCA2, SMARCAL1, SMARCD2, SMARCD3, SMC5, SMC6, SMCR8, SMG6, SMG8, SMG9, SMIM10L2B, SMIM13, SMIM30, SMIM5, SMOX, SMPD1, SMPD4, SMPDL3B, SMTN, SMTNL2, SMYD2, SNAI2, SNAP29, SNIP1, SNPH, SNRPC, SNTA1, SNX1, SNX10, SNX29, SNX30, SNX8, SOBP, SORBS3, SORCS2, SOX18, SOX8, SP100, SPA17, SPARC, SPATA2, SPATA20, SPATA2L, SPATS2, SPDYE1, SPDYE6, SPEF2, SPICE1, SPIRE1, SPNS1, SPNS2, SPOCK3, SPRED2, SPSB1, SPTAN1, SPTBN2, SPTSSB, SQOR, SRC, SREK1, SRF, SRGAP2, SRGAP3, SRSF5, SRSF7, SRSF8, SSH2, SSTR2, ST14, ST3GAL1, ST3GAL6, ST6GAL1, STAT2, STIL, STING1, STK10, STK33, STK38L, STK39, STOM, STON2, STX18, STX1A, STX4, STYXL1, SULF2, SULT4A1, SUMF1, SUPT4H1, SUPT7L, SUSD2, SUV39H1, SVIL, SWI5, SYF2, SYK, SYNE3, SYNJ1, SYNPO, SYT1, SYT13, SYT7, SYT8, SYTL1, SYTL2, SYVN1, SZT2, TACC2, TACC3, TACO1, TADA2A, TAF11, TAF13, TAF1D, TAOK3, TARBP1, TASOR, TAX1BP1, TBC1D10A, TBC1D13, TBC1D19, TBC1D2, TBC1D22B, TBC1D2B, TBC1D32, TBCC, TBCCD1, TBL3, TCIRG1, TCP11L2, TCTN2, TENM3, TENT5B, TES, TESK1, TET1, TEX261, TFAP2A, TFAP4, TFEB, TFR2, TGFB1I1, TGFBR2, TGFBR3, THAP9, THEM4, THOP1, THRB, TICRR, TIMCC, TIMM9, TIMP1, TIPARP, TKT, TMA16, TMCC2, TMEM126A, TMEM129, TMEM132B, TMEM150A, TMEM158, TMEM167A, TMEM18, TMEM184A, TMEM184C, TMEM200A, TMEM203, TMEM268, TMEM40, TMEM41B, TMEM45A, TMEM59, TMEM59L, TMEM68, TMEM87B, TMEM94, TMEM98, TMF1, TMPO, TMPRSS4, TMSB10, TMTC1, TMTC3, TNFAIP1, TNFAIP2, TNFAIP3, TNFRSF10C, TNFRSF18, TNFRSF1A, TNFSF4, TNIK, TNRC6B, TNS1, TNS3, TNS4, TOM1, TOM1L2, TOMM34, TOP2A, TOR1A, TOX4, TP53INP2, TPD52L2, TPGS2, TPMT, TPP1, TPPP, TPRG1L, TPRN, TPX2, TRAF2, TRAF3, TRAF5, TRAIP, TRAM2, TRAPPC1, TRAPPC2L, TRIB2, TRIM13, TRIM22, TRIM29, TRIM3, TRIM5, TRIM62, TRIM65, TRIM68, TRIML2, TRIO, TRIR, TRMT44, TRMT61B, TRPT1, TSC2, TSC22D1, TSC22D4, TSPYL4, TTC23, TTC39A, TTC39B, TTC7A, TTC9, TTF2, TTLL5, TUBA1A, TUBA4A, TUBB4A, TUBB6, TUBG1, TUBGCP6, TUFM, TULP3, TUSC2, TXNDC15, TXNDC17, TXNL4B, TXNRD1, TYMP, TYMS, TYW1, UBA3, UBALD2, UBE2A, UBE2C, UBE2E2, UBE2Q2, UBE2T, UBL5, UBN1, UBN2, UBXN1, UBXN11, UBXN7, UBXN8, UCK2, UCP3, UFC1, UFD1, UGT8, ULBP1, ULBP2, ULK2, ULK3, ULK4, UMPS, UNC119, UNC13A, UNC13B, UNKL, UQCRC2, UROD, USB1, USP11, USP30, USP37, USP54, UTP14A, UTP23, UTS2B, UVRAG, VAC14, VAMP5, VAT1, VDR, VIPAS39, VIRMA, VMA12, VMP1, VPS11, VPS13B, VPS25, VPS29, VPS36, VPS45, VPS50, VRK3, VTA1, VTN, WARS1, WASF1, WASF2, WASHC2A, WASHC2C, WASHC5, WBP2, WDR19, WDR3, WDR31, WDR35, WDR45, WDR53, WDR7, WDR89, WDR91, WDTC1, WEE1, WFS1, WHAMM, WLS, WNT10B, WNT7B, WNT8B, WNT9A, WRAP53, WTIP, WWC1, XAB2, XBP1, XK, XPNPEP1, XRN1, XYLT1, YBX1, YDJC, YIPF1, YPEL2, YPEL5, YTHDF3, YWHAG, ZBED2, ZBED3, ZBED5, ZBTB1, ZBTB18, ZBTB20, ZBTB21, ZBTB25, ZBTB43, ZBTB48, ZBTB5, ZC3H11B, ZC3H12C, ZC3H18, ZC3H3, ZCCHC17, ZCCHC2, ZCCHC24, ZCCHC4, ZDHHC12, ZDHHC3, ZER1, ZFAND2A, ZFHX2, ZFHX3, ZFHX4, ZFP36L1, ZFTRAF1, ZFYVE1, ZFYVE26, ZHX1, ZMAT2, ZMIZ2, ZMYND11, ZMYND19, ZMYND8, ZNF146, ZNF205, ZNF26, ZNF264, ZNF280C, ZNF280D, ZNF319, ZNF324, ZNF333, ZNF33B, ZNF358, ZNF362, ZNF365, ZNF397, ZNF408, ZNF423, ZNF440, ZNF444, ZNF469, ZNF487, ZNF512, ZNF512B, ZNF525, ZNF532, ZNF580, ZNF618, ZNF619, ZNF620, ZNF668, ZNF711, ZNF804A, ZNF814, ZNHIT1, ZNRD2, ZP3, ZSCAN25, ZSWIM4, ZSWIM8, ZWINT, ZZEF1
